Source: Rummagene, which extracts columns of genes from supplementary tables. Genes are given as human symbols even where the study used another organism, and not in the table's order.

Genes (1540): FCF1, FHL1, EIF2S3, DDX6, MYL6, TPM4, XRN2, PPIH, SCAF4, DKC1, HDLBP, TRMT2A, PPP1R11, NTPCR, LARP7, RRBP1, RPS25, ERCC3, GSTP1, GLRX3, C8orf33, EIF5B, NUDT21, SMARCA5, RPRD1B, RCL1, CFAP20, HMGN1, IGF2BP2, MYH10, NUP43, DNAJB1, GNL3, PSMD9, BOLA2, RPS27, JPT1, TRMT1L, NEDD8, RPL24, NIFK, SUDS3, PGAM1, RSRC1, RPL9, TPT1, ADAR, SLFN5, CSNK2B, EIF3J, HCFC1, IK, PDCD5, RPL15, SMCHD1, RPL13, NUP50, ANP32A, DNTTIP1, ZC3HAV1, NOC2L, EIF1AX, CCDC86, EMC2, TMEM214, SRP9, EIF3H, DEK, DYNLL1, ZFX, TRA2B, RPN1, HSP90B1, PLEC, RBM4, SUB1, PRP4K, NOL9, TRMT112, SRPRA, PARN, PURA, RANGAP1, AURKB, DDX46, SNRPG, NCAPG, TGM2, ZFR, FLI1, SMC1A, MSN, RAB1A, LSM2, TXN, MCM3, KIF5B, GEMIN4, RNH1, CBX8, HNRNPM, CHRAC1, RARS1, PNKP, RBM14, NSUN2, NASP, KPNB1, SRSF1, XRCC5, THUMPD1, ORC4, HEXIM1, NAT10, RNGTT, SF3B4, TCEA1, CTNNBL1, ABT1, PPIG, NKTR, CDK11B, ATIC, XRCC6, EEF1B2, FLII, STAT1, RCC1, SON, EIF3E, PPP1R8, G3BP1, DIS3, RNF220, UBR7, CSTF3, WDR33, SDCBP, ALYREF, CNN2, PCBP2, HMG20A, NOP53, DRG1, LENG8, WDHD1, WDR46, PLIN4, SF3A1, TSLIG3B, RPL37A, MKI67, SEPTIN9, RBMS2, ANXA7, PDCD6IP, SRSF3, CHD3, YWHAG, NACA, BYSL, CDV3, STRBP, CBX3, CPSF2, HDGF, KIF23, PDIA4, GTPBP4, MLLT1, TXLNA, RALY, TSLIG3A, EEF1D, SSU72, NAP1L1, DDX5, MRGBP, H3C1, PPIB, RPS23, DUSP11, WBP11, BZW2, METTL3, PCNA, H2AZ2, RPL11, STAT3, CGAS, ANKRD17, AP3B1, BRMS1L, THOC7, AP3M1, LSM14B, CPSF3, CALCOCO1, DDX56, LSM3, HSPH1, DRAP1, ZCCHC9, RNMT, NME2, CSTF2T, PHF6, MCM7, COPE, MAP1B, PSMA7, NBN, PEBP1, PIAS2, PRRC2C, RPS28, RPL36, CIAO1, PSMD2, PNISR, RPL4, SF3B6, YWHAZ, ZNF281, SH3BGRL3, NOP58, RPL14, ACTN1, PDS5B, POLR2E, NAMPT, NCBP1, GTF2I, FARSA, SUMO1, UBE2V1, PHF5A, ADRM1, MYH9, LARP4B, ENY2, GATAD2A, RPL5, CCNT1, PPP2CA, RIOX2, DDX39A, DNTTIP2, GYS1, PPIL1, SRP68, DHX15, KIF2A, GTF2B, LUC7L, PSIP1, RPS2, CCDC47, SRSF9, DDX18, XRCC1, TAX1BP3, SNRPF, CKAP4, LAS1L, ABCE1, UTP25, RBM5, PRDX6, PSMC3, SF3B3, EMG1, EEF1A2, PPIA, ZNF207, MPG, EIF2AK2, RPP38, CBLL1, XPO1, TBL1XR1, CSTF2, HSPA8, UTP15, SLTM, TFIP11, CHD4, FLNA, NUCLEOLIN, RPS6, PCMT1, DDX24, AHCY, TBL3, RPL34, NOLC1, RCC2, RBM17, DNAJC9, NARS1, RNF20, POLR2A, VPS26A, RPLP0, NMD3, SKIC8, PPWD1, SART3, GFPT1, SFSWAP, LMNA, USP3, RDH11, ARGLU1, EEA1, NOL6, HK1, QKI, FTO, RBM22, FANCI, PDCD11, MNAT1, MAK16, AK6, HSPA5, EIF3I, RBM34, PINX1, EED, KLF16, MEPCE, PNN, UBE2N, NOL11, LDHB, HNRNPF, TTF1, STIP1, USP7, TP53RK, RIOK2, DDX17, MAFF, DUS3L, MCM2, FABP5, ACAT2, TUBB3, PAX8, SRPK2, USP22, SAP18, NOP16, NKAPD1, RBM19, BRD3, PLS3, PTMS, DCUN1D5, ASNS, HMGB1, ACTR3, CDC40, PIN1, RPL32, SMN1, RBX1, PTDSS1, ILF3, CCAR1, PRDX5, C1orf35, PRMT1, ANP32B, GNL3L, MAPK1, MYO18A, MAT2A, CAP1, NOM1, MSH2, HDGFL2, OSTF1, PSME3, PWP1, PRKDC, NAP1L4, RPS21, PDAP1, CTNNA1, PHGDH, BRD2, PFKP, RRP15, TMSB4X, RPL31, DEF6, ALDOC, ZFC3H1, CLTC, AHSA1, DBH, LRRFIP2, SLC4A1AP, ZGPAT, POP1, ZNF24, HNRNPH3, PRDX4, NANS, RPL7L1, ESS2, CBFB, FUBP3, USP48, SP100, USP36, SNW1, RSBN1L, EXOSC4, S100A13, SBDS, ILF2, EIF3C, CSRP1, KNOP1, SUGP2, ATP2A2, RPL10, IPO5, GTF2F2, PARP2, DHX16, GRWD1, KAT7, EIF4G1, ELAC2, SRBD1, EXOSC1, HLTF, UBE2M, MRE11, NOP2, SKP1, GPATCH4, RPSA, PFN2, SF3B1, REXO4, KHDRBS1, ZNF687, TCERG1, ZC3H14, STMN2, DARS1, DDX1, CCDC124, PDLIM5, CCT8, BTF3, DYNC1H1, NSD3, SSR1, SRI, NIP7, KLHDC4, CIRBP, U2AF1, PUM3, NVL, HELLS, RB1, PRPF8, PBRM1, PRPF38B, ATRX, HSPD1, EIF2A, VARS1, POLD3, RSRC2, ARPC1B, PEF1, DACH2, NAPA, LASP1, PLRG1, RBM8A, VRK1, C1orf174, CWF19L2, SPIN1, EPS8L2, RPS9, TASOR, UBL5, RBBP4, HMGA2, CPSF4, ELOF1, RPS19BP1, GATAD2B, LMNB1, RBM15, NPLOC4, WDR43, POLR1E, ACLY, KTN1, ELAVL1, RPL36AL, CAST, TARS1, CSE1L, MAPRE1, MPHOSPH8, CACYBP, VDAC1, RAI1, UTP14A, SCAF11, H1-4, MORC3, LYAR, SRRM1, MBNL1, RBBP6, BOP1, KLC1, WDR36, H3C15, PRPF40A, DCAF7, ZNF280C, NONO, C19orf53, RAVER1, TPX2, TRMT6, PARVA, PITPNB, PHRF1, NSD2, PDIA6, POLDIP3, ACTBL2, TRIM33, RHOC, RPL13A, GPATCH8, CWF19L1, SYNE1, CCAR2, HNRNPAB, RUVBL2, HMCES, CAPZA1, DDX50, KIN, FUS, SLC25A6, CBX5, HNRNPA2B1, TP53BP1, MTDH, SRSF5, PPP1R10, HNRNPD, METAP2, STAG2, HNRNPH2, CPSF1, VCP, SYMPK, NUSAP1, WDR75, AKAP8, ZNF512, CDK2, HMGN5, POLR1B, AATF, TMPO, DDX41, NKRF, SEPTIN7, LSG1, MYOF, NOP56, WDR5, URB2, RBM45, DNAJC17, DHX9, PDLIM7, NFATC2IP, CNN3, EXOSC9, CDC37, NUMA1, SCAF8, CSTF1, UBXN1, RBM10, EDF1, DDX55, SEC63, DDX31, ARF4, CTCF, SNRPD2, CPSF6, HDGFL3, CMPK1, ZCCHC17, TRIM25, THOC2, HP1BP3, PMM2, PABPN1, WDR70, RPS20, DDX27, PDCD6, TBL2, YTHDC2, YWHAB, TWF2, RNF40, SEPTIN11, POLB, RCOR1, KMT2A, LIG3, GNL1, ZNF574, HNRNPA3, SPAG7, GPI, GPATCH1, APOBEC3C, NUCKS1, ZRANB2, TNPO3, EPRS1, TBCA, WDR12, ARIH1, TWF1, CENPV, RTF1, RBM26, RPS26, PTMA, UPF1, EEF1G, SAFB2, SLU7, HNRNPU, PAPSS2, TRMT61A, TLN1, SMC6, EFTUD2, PHIP, H1-3, AIP, EIF4A1, DDX23, SNRPE, ACIN1, CCT6A, GNB2, H1-10, PARP1, MYO1B, C9orf78, SAP30BP, TXNL1, EXOSC8, BUD31, RPL19, TXNRD1, RP9, WDR82, EEF2, RBM39, RRP1, RPLP2, UBE2L3, FIP1L1, DIDO1, FBXL12, PSMA3, KIF22, RIOX1, SPTAN1, CSNK1D, SAR1A, MYH14, EIF4B, SURF2, SUPT16H, PAK1IP1, RPL35A, RUVBL1, THYN1, KPNA3, WDR89, PSME1, PRC1, CACTIN, SART1, RPL7A, KIF4A, RBM28, FXR1, GNL2, ZNF800, RTCA, INCENP, OTUB1, RBM15B, AP3D1, MAP4, SETD3, ACTB, EWSR1, NUDCD2, NTHL1, ATAD2, POLR1G, CHERP, TOP1, SMTN, BAZ1A, SPATS2, HMGA1, UHRF2, EIF3A, TALDO1, POLE3, RPL35, MATR3, HAT1, WTAP, FYTTD1, NOL10, CPNE3, PSPC1, RPL29, H1-2, EPB41L2, MSH3, CRIP2, HNRNPC, DDX47, SUGP1, DDX49, TRA2A, SF1, FBLL1, SRSF10, NOP14, PTBP1, ZMAT2, PPIL2, ACTN4, DDX19B, DAXX, IFI16, WAPL, PRPF3, CDCA8, DHX30, RPL28, PPME1, HNRNPUL2, RRP7A, EIF4G2, CAPG, GEMIN5, H4C1, HNRNPL, DNMT1, CENPF, TIGAR, PNO1, DDX51, TRIM28, DHX37, TCF20, DNAJA2, FEN1, PDS5A, LLPH, TOP2B, ACTL6A, RAN, RBM7, ZNF22, SNRPD3, H1-5, ZNF579, AFF4, NOSIP, PRMT5, CAD, AKR1B1, PHF2, GTF2E1, NOL7, PRPF19, CXXC1, SRSF8, ARPC2, HSD17B4, RSF1, SNRPA, XPO5, POLD2, RBM27, KDM2A, COPB1, AURKA, DAZAP1, RPS12, DHX34, LANCL2, JMJD6, SMS, PLK1, ANXA6, PFN1, COPA, HNRNPDL, BUD23, EIF6, CLUH, NME1, RPL30, BCLAF1, MYBBP1A, CUL4B, SMARCC1, TKT, RPL8, HNRNPUL1, ABRACL, PPIL4, ANXA4, FARSB, EZR, IPO7, TAF3, CWC15, NUDT11, FHL2, RMP64, ADISSP, EIF3D, RAB10, CLK1, SRPRB, SP110, EIF3B, FRG1, TNPO1, BCCIP, CHTOP, CHD8, ARL6IP4, PURB, RTCB, EIF5, AKAP9, RBBP5, DHX8, SSRP1, VDAC3, IMP4, C12orf43, PRPF31, LSM4, TRAM1, NHP2, MTHFD1, ELL, CHD1, COPG1, POLR2G, ABCF1, RAD50, MDH1, MYO1C, RPS17, USP39, COPB2, HSPA1B, HSPA6, SYNCRIP, KIF2C, CWC27, APOBEC3B, SLK, DYNLL2, POP4, SBNO1, SENP3, GAPDH, ANP32E, BLVRA, SNRNP200, RPL22, NAA40, MYO7B, GAR1, HMGB2, TUBA4A, XRN1, PPP1CA, ZNF346, GATAD1, SFN, IPO4, MTA2, RPL23, SNRPB, SWAP70, PSMA4, EIF2S2, MYADM, YBX1, EXOSC7, RTRAF, PRIM2, RPS15A, HIRIP3, RPL26L1, RPL6, NUTF2, CFL1, MTPN, UTP4, SMARCB1, SURF6, DDX21, H2BC12L, BRD4, SIN3A, DNAJA1, FAM133B, MSH6, WDR18, SUMO2, MPHOSPH6, CGGBP1, DDX39B, TUBB, RABL6, ESD, RRS1, ORC5, GRSF1, FSAF1, METTL1, DDB1, RPF1, EIF5A, LRRFIP1, CNBP, PKM, HNRNPA0, NPM3, DNAJC7, PPM1G, EIF3F, FN1, NAA10, LARP1, SNRNP70, KRT18, HINT1, DNM2, SREK1, FKBP1A, PABPC1, LUC7L2, CEBPB, RBM12B, SPTY2D1, ILKAP, DPYSL3, SMC3, DDX52, RPS24, DOCK4, MAPK1IP1L, CHMP5, GPALPP1, EIF3L, RPS4X, FSCN1, SPTBN1, TTI1, LBR, SF3B2, SEC13, UTP23, RACK1, RSL24D1, MAP4K4, SARNP, TPI1, SMC2, TCP1, CTR9, ALKBH5, SETD2, FTSJ3, MBD3, ZC3H11A, RRP8, RSL1D1, SMARCE1, PCBP1, CHORDC1, BZW1, SPOUT1, CCT7, EAF1, ZNF598, ILK, NIPBL, SMARCA4, RPP25L, EIF2S1, MACROH2A2, CDK12, DENR, RPL12, PGD, SCAF1, CSDE1, STAU2, UTP3, SSB, ZC3H4, YWHAE, IKBIP, UTP11, ZC3H3, SRSF4, TSPYL1, COTL1, BANF1, CEBPZ, NFXL1, TBPL1, PPP1CB, PA2G4, DHX36, TUBB6, UFD1, PUF60, NXT1, TENT4B, CORO1B, FMR1, DBI, CPSF7, DPF2, SRSF11, SDAD1, RBM42, HNRNPR, IQGAP1, NOC3L, MOV10, CCT5, UTP18, G3BP2, NOL8, PDIA3, FAU, RFC3, PPHLN1, RAE1, LDHA, PSMC1, SERBP1, ANXA1, AARS1, MCTS1, ANLN, MYL12A, GTPBP1, U2AF2, ARPC3, NCBP2, SUPT6H, RPL3, CMAS, SLBP, C19orf33, NKAP, HDAC1, TTN, MTREX, TUBB4B, CCNK, CWC22, TUBB8, NOC4L, UGDH, PTPN1, CUL2, VDAC2, SSBP1, BUB3, PSMA5, NPM1, ANXA8, DDB2, EIF4A3, DDX20, FAM120A, PHF3, NOP10, ACTR1A, RPL38, RBM33, PPIL3, RPS14, CBX1, CPNE1, SNRNP27, RPL21, APEX1, POLD1, TUBA1B, XPC, KPNA2, POGZ, WDR1, ZC3H18, UBA1, RPS11, ABCF2, UTP20, ERH, FBL, HSP90AA1, LUC7L3, RPL27A, MGMT, AHNAK, CCT3, DBNL, EXOSC3, LMNB2, ENO1, FLNB, ARPC4, UTP6, MAGOH, SNRNP40, CSNK2A2, MORF4L2, YTHDF1, GTF3C1, ANXA11, KIFC1, LARS1, CHMP4B, RPL7, THOC1, TARDBP, CAPRIN1, DDX10, PHC2, FAM50A, MBD2, SRSF6, RBM6, ADNP, AP2M1, DDX54, CLIC1, NUDC, CAPZB, GNAT1, RPS3, ALDOA, FAM111A, PPA1, HNRNPA1, TAF2, ACTG1, ISG15, RRP9, BAZ1B, CAVIN1, STEEP1, AKR1A1, SLX9, PAWR, SRPK1, ZNF638, PRDX2, UBLCP1, SET, RNPS1, RFC1, APTX, TRIR, YBX3, TUBA1C, NGDN, UBE2I, NAA15, CD2BP2, PRPF38A, ZNF622, METAP1, RPL10A, HNRNPH1, YLPM1, PTPN2, LRRC47, MBD1, CDC73, RPS7, CEP131, IMP3, ARF1, PGK1, METTL16, PFDN6, PSMA6, LEO1, WDR55, DUSP3, SPATS2L, PWP2, SMNDC1, MECP2, RANBP1, ZNF326, API5, P4HB, SRP54, PUS7, EEF1A1, MTA1, ZMYND8, GTF2F1, RPS18, RBMX2, RBMXL1, SNRPA1, PSMD5, WDR3, MEAF6, SMU1, DYNC1I2, MAP3K20, SND1, CELF1, CMSS1, NXF1, RPA1, SAE1, HEATR3, CORO1C, TIAL1, FKBP3, CDKN2AIP, RPL18, NOP9, CLK3, GPKOW, HTATSF1, EDC3, ELOA, PUS1, HSPA9, AIMP1, NMT1, PDLIM1, SSR3, FUBP1, DCAF13, IGF2BP1, PRPF4, DSTN, PES1, RECQL, NELFE, NCBP3, CCDC137, GDI2, ANKRD11, POLR2B, PQBP1, HSP90AB1, RBM12, DDX42, ACSL3, RPS8, PCNP, RSBN1, TPR, CSNK2A3, LGALS1, RPS13, CDC5L, RPS3A, DUT, U2SURP, ZFP91, TAF15, ZCCHC10, ANXA3, KRI1, EIF3G, UBAP2L, DNAJB6, ETF1, CAAP1, PAF1, RPP30, PCYT1A, IWS1, THOC3, BRPF1, RAB13, ESF1, AKAP8L, MACF1, RACGAP1, EBNA1BP2, RPS27L, STAU1, LRRC59, MRTO4, UBE2S, THRAP3, UHRF1, LANCL1, YWHAQ, ANXA2, VCL, ZC3H15, EIF4H, EXOSC10, KHSRP, RPS27A, MT1E, NCOA5, RAC1, WBP4, AP2B1, TMA16, TRMT1, TAGLN2, AKAP17A, PPID, CLASRP, TCOF1, RPL23A, NTMT1, MPHOSPH10, MCM4, YTHDC1, RPL27, SETX, CTTN, PTGES3, CENPB, CFL2, SPEN, PCF11, TSR1, SNU13, SF3A3, JUN, AIMP2, TOP2A, SRFBP1, AHCTF1, EXOSC6, MCM5, RING1, KRR1, TYMS, H2AC14, TBCB, EXOSC2, TPM3, HSPA4, HEATR1, STRAP, STXBP2, USP14, DNAJC8, SAFB, ZCRB1, SRP19, REPIN1, SFPQ, CLIC4, SNRPD1, ACP1, TOE1, BBX, RANBP2, DHX38, BRIX1, SRRM2, ACTG2, TRIP12, POLR1C, BMS1, THOC6, CCT2, LRWD1, PRPF6, RPS10, UBR5, NSA2, TOMM34, PPP5C, ZNF512B, RPS16, PHF14, YJU2, MORC2, C1orf122, PCM1, PPAN, EHMT1, CLNS1A, HNRNPK, GLYR1, CHAMP1, RPL18A, SRSF2, SLFN11, FASN, RNF113A, SRSF7, RTF2, HMGB3, UBTF, HPF1, YARS1, COIL, ADK, S100A11, SRP14, SRP72, PAICS, MDC1, MTA3, RBM3, RBMX, H2BC21, SUZ12, XPOT, SRCAP, SUPT5H, EIF1, POLR1A, TDP1, RRP1B, ARCN1, H1-0, SMC4, NLE1, PARK7, OLA1, SMARCC2, PLAA, CHLSN, CCT4, RFC2, VIM, TIA1, RBM25, MCM6, FGF2, PTBP3, MFAP1, TXNDC17, USP5, RPP40, BAG4, PSMC2, PRDX1, GMPS, DIMT1, RPL17, WDR74, ZNF185, CRNKL1, RRP36, TUFM, DTYMK, TRIP11, ZC3H13, HMGN2, NSRP1, NCAPD2, DPYSL2, URB1, CMTR1, C11orf98, IARS1, BUD13, CHD2, HSPB1, DDX3X, RPS5, MACROH2A1, SNRPC, RPF2, RRP12, CBR1, DHX33, PABPC4, SRRT, TFAM, CAND1, HNRNPLL, PPP1CC, NSUN5, RBFOX2, YY1
Column: 42003_2023_4561_MOESM11_ESM.xlsx-Figure_5-Unnamed_5
Caption: Consortium (http://proteomecentral.proteomexchange.org) via the PRIDE125 partner repository with the dataset identifier PXD028665. Supplementary Data **9**  Supplementary Data 9

Genes (75): ZNF514, DMBX1, ZNF416, KMT2A, ZNF552, ZNF543, ZNF222, ZNF746, ZNF324B, ZNF513, ZNF226, RUNX2, ZNF296, E2F1, ZBTB24, PRDM2, ZNF17, PKNOX1, REPIN1, ZNF180, ZNF586, ZNF487, ZNF276, KDM5B, FOXD4, ZNF574, ZNF518B, ZNF264, CARF, ZNF235, ZNF417, ZNF587, ZNF211, XBP1, LCOR, ZNF548, MXD1, ZNF576, ZNF518A, ZNF460, FOXN3, ZNF234, GPBP1L1, ZNF710, SREBF1, HOMEZ, ZNF256, ZNF526, KLF3, GTF2I, REXO4, GRHL2, ZNF227, FOSL2, ZNF776, FOSB, FOXK2, PRR12, ZNF283, ZNF805, ZNF775, ZNF134, ZNF112, ARHGAP35, PBX3, EPAS1, NPAS2, ZNF777, ZNF225, ZBED6, ZBTB7C, RELB, ZNF446, FOS, ZNF318
Column: 42003_2023_4561_MOESM6_ESM.xlsx-Sayfa1-Gene_Symbol
Caption: epithelium migration (adjusted p-value = 0.001), regulation of epithelial cell proliferation (adjusted p-value = 0.000**4**)  Supplementary Data 4

Genes (454): DMBX1, FAM174B, FAM193A, TUBD1, SC5D, WDR59, SACK1F, ZNF134, SHKBP1, INSR, GLTP, FN3K, PATL1, RIN2, ZNF514, PBX3, RPS6KB1, CHD9, PWP2, FOXD4, PPP1R37, RNASEL, GPBP1L1, MRPL35, PLEKHG6, ZNF548, CHPT1, PWWP2A, PPIF, CACFD1, CBFA2T2, SLTM, SLC7A6, SHROOM1, RAB40B, FN3KRP, KDELR1, ZNF318, DNAJC16, TLR6, ZNF276, PLD3, PRDM2, FOSB, FAAH, ADAM10, FANCA, GRHL2, TMPRSS4, PAAF1, EIF2B2, ZNG1A, ZNF296, RBL2, KMT2A, CHPF2, HAUS4, MARK4, SIK1, CLASRP, TRIM28, GPNMB, PLEKHF2, SPIRE2, NKIRAS1, HOMEZ, OSTF1, ZNF324B, EWSR1, RGS16, YPEL2, SLBP, RSAD1, GTPBP2, CCDC9, COPS7B, TBC1D2, OXA1L, NMRK1, PAWR, HSF2BP, FLCN, MKNK1, RAI14, PRCP, RPL9, GTF2I, ZNF256, ZNF264, LTBP2, ACYP1, WDR5B, SLC2A9, SLC39A11, GAPVD1, ZNF112, EFCAB14, ARMC2, ATPAF1, GOLGA1, PKNOX1, POLD3, HSD17B14, WDR19, WDR45B, RALGAPA2, FAM53B, ARK2N, EIF2B4, CD9, SYT1, ST3GAL5, CCDC117, CARF, UQCR10, RAD51B, ZNF776, SPATA2, ACSF3, ZNF574, MIX23, CUL9, IMMT, ZCCHC7, UBE2K, PABPN1, VEGFA, PRMT5, SRSF1, SMIM14, PEMT, REPIN1, TFF2, C2CD3, BPIFB1, PHLDB3, EPG5, SAE1, CLTA, CRY2, DIS3L2, SLC25A28, ZNF417, ZNF234, ZC3H11A, MAPK8IP1, NUP85, RPL18, ZNF225, GAK, RNF4, TOB1, SYMPK, FBXO34, B3GALT5, RFC1, TSTD2, RTN4, ARHGAP35, CHEK2, ANKRD11, ZNF17, ADPRM, TIA1, ZNF552, MXD1, MCC, CSTA, OXR1, LCOR, NPC1, GLUL, ZNF775, WDR43, PTPN1, HAUS3, ENTPD7, KHNYN, KDM5B, NDUFV3, OLFML2A, ZNRF1, ZNF513, DOCK8, ZBED6, CCNJL, ZSWIM7, MAEA, TTC19, CCNO, SREBF1, NUCLEOLIN, SDR39U1, FGFR3, PLP2, ZNF180, ZNF587, SLC25A21, CYP20A1, TEX261, ZNF235, MC1R, SEC22A, GNE, ZNF746, NAPB, RBM11, RBPMS, MSI2, EXT2, LIMCH1, RUNX2, SEMA6A, RHOU, POU2AF3, SNRNP27, SLC40A1, DUOX1, TOX3, NAA20, PSMD1, ZNF416, NAPA, CSTB, WDR4, C19orf47, ZNF586, POLG, C14orf93, ZNF805, APBA1, URI1, ZNF710, DTX4, CBL, IPO4, UBR4, POU2AF2, PTK2, IFT46, SNRPE, C1R, BCAT2, CCNE1, PTGR2, SNX31, POLR1A, MIEF1, PPP6C, KCTD10, CDK10, FAM168A, UCHL1, ABLIM1, RBM23, PLEK2, PFDN4, FBP2, ZNF460, DUOXA1, NBR1, FOSL2, NAT9, FBLN1, IQCB1, AFG2B, NUDT3, FAM111A, ZNF487, ATPAF2, SURF6, ABCB8, CXADR, GEMIN7, PRMT1, RAPH1, NOP2, ACIN1, MKS1, ASCC2, MAOA, TMEM129, ADAM19, CLHC1, TM9SF1, GALNS, MAP7, ZNF226, POFUT1, NBEAL1, ZNF576, PRKD2, PALS1, ETHE1, IRGQ, MAP3K5, PPME1, ZNF862, SLC1A5, DHRS2, CLU, SLC35A1, MMP14, CCDC25, UBE3B, ATP6V1D, AGMAT, LHFPL2, ZNF222, AKR1C3, RRP1B, GRWD1, QPCTL, SLC24A1, PTAR1, SDC1, CCDC61, IDUA, TNRC6B, FOXN3, GJB2, SLC2A6, CYB5A, TOP3A, SCCPDH, ZNF518B, PRMT7, TINF2, NUB1, NPAS2, RELB, TRIM14, PDXK, ZNF211, TMEM160, SH3BGR, SLC19A1, FRY, NANS, VPS9D1, SCO1, EIF4E2, SLC30A9, NELFA, REXO4, EPS8, E2F1, EPAS1, UBE2W, GTF2E2, PRR12, NIPAL4, NUCB1, OSBP, TOM1L2, LYST, FHIP2A, WDR12, SCAF1, MATN3, MAD2L1BP, FBXO46, SHMT1, PPP1R3C, SORL1, LPIN2, MIDEAS, ARHGEF18, CSNK1D, HNRNPF, CNFN, CORO2A, SLC9A8, GPRC5C, ATXN10, LYPD3, NDUFAF6, MCTP2, PPM1G, NRBP1, ZNF283, SIGLEC15, YTHDC2, KLF3, SCARA3, RPL13, FTO, MAMSTR, CUL7, RAI1, RGP1, COPS3, SURF4, LAPTM4A, ZMYND11, ZBTB24, TBCEL, RPS10, RNF31, INO80C, ZMIZ1, ZNF518A, BCAS1, SMG8, ZNF446, COL5A2, FOXK2, GPKOW, XBP1, ABHD2, ALKBH5, DDX27, SNX17, BCLAF1, NCEH1, U2AF1, LSM11, DHRS4, MOB3C, FOS, SMPD2, BMS1, GOLGB1, CXCL17, GPN1, FBP1, HSCB, EHD2, ITM2C, TUBB3, ADORA2B, CIDEB, CYTH2, AKR1C2, ACKR3, ZNF543, USP31, CNST, ZBTB7C, LRRC41, MAL, PLCE1, PRKCE, SERTAD3, ZNF227, ZNF526, ABCC10, RUVBL2, KLHDC7A, ZNRF3, BTG2, PLEKHH1, ZNF777, SERTAD1
Column: 42003_2023_4561_MOESM4_ESM.xlsx-Sayfa1-gene
Caption: of the genome and interaction of the enhancers with the promoter regions of the genes**2**  Supplementary Data 2

Genes (8): MAP4K4, CSNK2B, FLI1, FOSL1, FLOT1, MYC, GAPDH, CD151
Column: 42003_2023_4561_MOESM10_ESM.xlsx-Sayfa1-Targeted_Gene
Caption: using NCBI Primer Blast Tool94. Sequences of the primers are listed in Supplementary Data **8**  Supplementary Data 8

Genes (1351): SAFB2, CDK1, RPL18, WDR33, TBCB, HNRNPA0, ZNF800, RPL3, SLFN11, RPF2, TRIM28, FBLL1, CFAP20, RPL10, NTMT1, EIF5B, HEATR3, SIRT7, SLU7, ADAR, DUSP11, DBNL, LANCL2, RPL17, SRFBP1, MCTS1, CSNK2A2, MYL6, BZW1, WDR4, WBP4, LAS1L, USP39, FAM111A, SMNDC1, CMSS1, RSL24D1, RBPMS, SCAF4, NKTR, NELFE, RPL22, PUM3, PRPF8, XPC, PUF60, CTR9, POLD2, TENT4B, EIF4B, RB1, SMC4, PDS5A, BUB3, PABPN1, OTUB1, UTP18, HDAC1, DDX39A, PRDX2, NACA, MRPL20, BRD3, NIFK, MCM7, RPS23, SPTY2D1, SSB, G3BP1, AIMP1, PTGES3, TLN1, FLNB, BCLAF1, GAPDH, APTX, TOP2A, DAZAP1, MPHOSPH10, ZNF622, RPP30, TWF1, CCDC124, IGHMBP2, LARP1, ABCE1, PPA1, MBD2, CDC73, AFF4, PGD, NR2C2AP, SUPT16H, DDX46, PARN, METTL1, GDI2, ARF4, FAM50A, MTA1, EIF3J, THOC3, SUMO3, STT3A, ORC4, RPS24, RRP9, CRNKL1, PAK1IP1, KHDRBS1, NOP2, CCT2, CSE1L, FHL1, POP7, PTMA, UPF1, SRRM1, MSN, STEEP1, CSTF2T, P4HB, PAF1, NMD3, RRP12, PQBP1, UHRF2, MSH2, HIRIP3, PPIH, RPL23A, RPS14, SMC6, LARP7, MCM2, CRIP2, LRWD1, IKBIP, LUC7L2, TMEM214, CBX3, DRG1, ADRM1, ZC3H18, CCNT1, EFTUD2, S100A11, TTF1, RPL14, MCM3, ATIC, NKAPD1, ZNF185, OLA1, PCMT1, CMAS, TXN, NUCLEOLIN, PCF11, PRPF6, CUTC, ABRACL, TIAL1, WDR75, MCM6, EIF3B, RBM6, C8orf33, DDX50, PARP1, RPS28, PSIP1, DIMT1, SLFN5, PITPNB, AP3M1, SNRNP40, ATRX, SMC3, NSD2, HMCES, RPSA, MRE11, DDX55, STAU2, SRP72, RPL36, GPATCH4, CPSF6, USP10, PHF5A, PSME1, AP2M1, MEAF6, POLR2B, FLNA, WBP11, GRSF1, RBM42, IFI16, EEF1D, EPRS1, PPP1R8, KRR1, GTF2F2, NCBP1, YBX3, PPIL4, TASOR, KNOP1, FABP5, RPRD1B, SMC1A, JPT1, CBX5, INCENP, PSMD5, MYO1B, RBFOX2, PRPF38A, PDCD11, RPP38, TES, UTP6, BTF3, KIF2A, MCM5, PCBP1, NUMA1, PTDSS1, LARS1, DHX36, ANXA11, SRP68, WDHD1, SBNO1, NOL8, SSR1, CPSF3, UBR5, H1-5, PFN1, AHSA1, RPL8, FIP1L1, CHRAC1, EZH2, PRDX6, PHIP, DDX39B, POLR1B, DHX8, COPA, RBBP6, TCERG1, CNN3, C1orf122, RRP36, AP2B1, CCT4, KIF23, TUBB3, KLHDC4, PRKDC, CWF19L2, CBR1, FLII, ZMAT2, RPS6, DDX41, EIF4H, ANP32B, KIF4A, ACTR3, BUD23, REPIN1, UTP14A, PUS7, SRBD1, KLC1, RBM27, SF3A1, DEK, CD44, FSAF1, DNAJC17, HINT1, CCDC47, SMTN, BAG4, PRPF40A, RPS16, SURF2, ELOA, ACP1, UBE2L3, PPWD1, MAP4, CNBP, UGDH, PPP1R10, NSD3, MSH6, RBM10, SKIC8, FYTTD1, USP14, VIM, CHERP, WDR43, SRSF8, CLUH, TAGLN2, SYMPK, BRD1, MBNL1, LSG1, RBM25, RNF20, ALKBH2, RBM5, MTHFD1, CDK12, IK, TENM3, RPL27A, SKP1, WDR70, HSP90AA1, SNU13, RRP1B, RPL19, LRRC59, EXOSC10, CHLSN, LGALS1, HNRNPAB, RBM7, PRCC, ANXA10, EEF2, ILKAP, XPO1, ALDH1A3, DROSHA, SAP30BP, ASPH, LLPH, BOP1, RPL37A, H1-4, PPM1G, API5, LUC7L3, CPSF2, UBE2M, H4C1, EIF5, PTMS, DDX54, TRMT112, NMT1, DDX21, DIS3, TCP1, ESF1, DHX16, ZC3H11A, CSTF2, TPI1, RNH1, NAP1L4, DNAJB6, DNTTIP2, MAT2B, TRMT1L, YWHAG, DHX38, NOSIP, PSMA3, PARVA, GEMIN4, EMG1, GART, TP53BP1, DDX51, PPIG, HNRNPH3, EIF2B4, ZCRB1, TCOF1, AP3B1, HLTF, PCNA, RBM15B, YBX1, G3BP2, SMS, RPS11, ENO1, CDC40, PGK1, POLR1A, CAPZA1, DDX18, ENGASE, DAXX, S100A13, HNRNPDL, MBD3, CHORDC1, SPEN, ZC3H15, SEPTIN9, RRP8, ETF1, CGAS, CSNK1A1, MTREX, NOL10, RPS25, HDGF, AKAP17A, SYNE1, C19orf33, SMARCE1, ZC3H14, MOV10, EDF1, SMCHD1, DPYSL3, VCL, CLASRP, TPX2, GTPBP1, NOM1, CBFB, LIMS1, PARP2, NEMF, SMN1, RUVBL1, GNL2, DNAJC7, PWP2, IWS1, MRGBP, C1orf35, DDX1, RPL12, KIF22, ACOT7, CAAP1, UTP3, UBTF, KIF5B, MEPCE, ESS2, PLRG1, NSRP1, TSPYL1, MYOF, ERI1, XRCC5, HNRNPA3, PLS3, PABPC4, CDC42BPA, CORO1C, NOL6, BBX, NCOA5, HNRNPL, AHCY, SPTAN1, SF3A3, RIMOC1, TUBB8, ARMC6, TOP1, RPUSD2, ACTB, ACTN4, HNRNPM, CTCF, TBL3, CCAR2, DNTTIP1, RMP64, RPL34, DHX15, USP42, SRSF9, FRMD4B, STAT3, FHL2, RPLP1, SYNCRIP, RBBP5, MYH10, SRSF4, SNRNP70, NCBP3, LRRC47, CHD2, PPIL1, PARK7, TUBA1C, CAPRIN1, SRP14, PDAP1, RPL11, NOP14, ESD, COIL, CWC15, SART1, CFL1, SUGP1, AK6, ORC5, TSLIG3A, CNDP2, CCT7, WARS1, POLR2E, DDX31, HMGB2, C9orf78, NUP50, H1-3, GRB2, PAXBP1, FTO, ADSS2, PURA, RPL7A, CAP1, POLDIP3, STIP1, ABCF1, DDX23, RPL7, ALDOA, EIF3I, DNAJC9, ZMYND8, CEBPZ, LSM14B, RTF2, MPHOSPH8, SEC63, PAICS, USP5, NUDT21, WDR1, PDIA3, RTRAF, ADISSP, RPN1, THYN1, GTF2E1, VASP, HSPH1, SRSF6, IQGAP1, CSTF3, CCT8, NAT10, KRI1, RAVER1, ARCN1, UTP15, YTHDC1, TCEA1, MSI2, WDR55, SUPT5H, GALK1, THOC6, IMP3, NOL9, POLR1G, HDLBP, TUFM, ELAVL1, MAPRE1, RPL38, NASP, NONO, GTF2F1, UTP4, PDLIM5, NLE1, SSR4, RNF40, MAK16, RTCB, DDX6, BRD2, CSRP1, RPS15A, RPS2, SARNP, TRIM25, TUBA4A, EXOSC8, ADNP, RBM4B, GATAD1, HDGFL2, CAMSAP1, TSEN34, NOP58, SPOUT1, FBLIM1, ARL6IP4, PSMD9, RBMS2, FAM76A, THUMPD1, EIF3G, PRMT5, SBDS, SP100, ANP32E, RPS8, ZNF512, EIF3E, WDR74, UBAP2L, PFN2, ANLN, HNRNPF, RCL1, RPS7, SERBP1, HNRNPA2B1, SETD2, EIF4A1, WAPL, RAE1, SON, MGMT, RPL31, TKT, CAST, NAA40, NUSAP1, UBLCP1, NSUN5, FASN, QKI, EXOSC4, PSMA5, SRP54, UBXN1, LMNB1, RPL30, TAF15, JMJD6, ANXA4, DBR1, TNPO1, ALDOC, RPS5, FGF2, RIOX1, HNRNPU, SFSWAP, MYO1C, HNRNPUL1, RPL23, RBM14, SRI, PHF6, SNRPD1, RBM39, GOLGA3, CTNNBL1, CACTIN, ARPC1B, RPS19BP1, GPATCH8, NKAP, PTBP1, H1-10, BRIX1, PHGDH, RABL6, KRT18, RTCA, RPL35, PCBP2, NOC3L, RUVBL2, YWHAH, TUBB6, DDX47, WDR12, TOP2B, BOLA2, HCFC1, RNPS1, FKBP1A, SAFB, CDCA8, GNL3L, ACIN1, SRSF3, CPSF4, ARHGDIA, RBM22, SLX9, DDX52, RBM3, NAP1L1, CWC27, EED, OVCA2, HAT1, SUMO1, NARS1, MYBBP1A, RPS18, EIF2S2, H1-0, PTPN1, MAP1B, TRA2A, RPL28, ORC3, DNAJA2, DSTN, GPKOW, PPAN, NTHL1, FAM120A, RSL1D1, H1-2, SRSF7, DNAJC21, KIN, PPIL3, PLEC, SUGP2, FBXL18, HSD17B10, GATAD2B, SF3B3, EIF2A, PHC2, JUND, XPO5, TIA1, RPL9, RPL15, RPS3A, GSTO1, PRRC2A, TRMT6, MBD1, AASDHPPT, RSBN1, SNRPD2, PPP1CB, SETD3, DNM2, HDGFL3, RPS19, TRA2B, SNRPA, CTNNA2, HTATSF1, ANXA1, RBM26, NHP2, PAX8, GTF2B, ZNF687, ZFR, STRAP, EXOSC9, DHX9, HMGB3, HNRNPC, NCAPD2, FBL, EIF3L, CDV3, LRRC40, NUP43, EXOSC6, AHCTF1, CHTOP, MGLL, DHX30, SF1, RPL6, SUPT6H, RPL5, TBL1XR1, COPG1, MYH14, POLR1E, FUBP1, BAZ1A, YY1, PBRM1, IARS1, RPL10A, EIF6, TARDBP, BYSL, ZFC3H1, NFATC2IP, FEN1, KPNB1, CCT3, PTBP3, PINX1, MRPS9, RPS17, SNW1, CSTF1, SMU1, TCF20, BLM, TXNDC17, PAPSS2, EZR, URB1, CDKN2AIP, NGDN, RNMT, FKBP3, AKAP8, GNPNAT1, ISG15, AKAP8L, SH3BGRL3, SND1, RNF113A, TUBB, RBM15, ILK, CBX4, MRTO4, CHD4, IGF2BP1, NOP10, ELAC2, CTTN, ANXA6, UHRF1, LDHA, YWHAE, MTDH, ALKBH5, HK1, CLTC, HSP90AB1, EPS8L2, AHNAK, NOL7, TXLNA, SNRNP27, CCDC137, SAP18, PTPN2, POLE3, ZC3H13, CCAR1, XRN2, PRDX5, STRBP, SLTM, ELOVL5, UTP25, WDR36, ZNF326, METAP2, SF3B1, DUT, RBM12B, YWHAZ, ERH, TDP1, CPSF1, XRCC6, RPS27, CDC5L, PPIL2, RBM17, PHF3, UTP23, PDLIM1, RAB13, TRIP12, MATR3, MAZ, NAPA, SREK1, HSPB1, WDR5, CPSF7, TPM3, TSR1, NOC2L, ANXA8, FRG1, U2AF2, RCC1, DDX10, CHMP4B, DLAT, CHD8, AIMP2, EXOSC7, RSRC2, PSMC1, TBL2, VDAC1, EPB41L2, SETD1A, TPR, MTAP, RPF1, RECQL, NAGK, CCNK, SPTBN1, DDX49, NME1, MRPS21, RARS1, TMPO, REXO4, CBLL1, FOSL1, PSMG1, ZNF24, EIF2AK2, RANGAP1, EXOSC3, ZNF346, TUBA1B, NPM1, NVL, DDX5, CHAF1B, SURF6, RPL13, ZNF22, PPP1R12A, CKAP4, NBN, TPT1, RTF1, LEO1, USP36, GFPT1, SF3B4, SF3B6, CSDE1, DPYSL2, GMPS, TOE1, C1orf174, TWF2, DNAJA1, CHMP5, RPL32, LARP4, EWSR1, SF3B2, MAT2A, POLD3, NQO1, EIF2S1, ZYX, UTP20, DNAJC8, PPHLN1, YWHAB, RPL7L1, HNRNPK, UFD1, MAPK1IP1L, SNRPA1, RBM33, YLPM1, WDR82, LANCL1, CAB39, SMARCA5, PUS1, RPL18A, DCUN1D5, DDX17, ANXA5, RBM28, CLIC1, PRPF3, CAD, CIRBP, ISG20L2, DYNLL2, PRPF19, STAU1, BUD31, LARP4B, DYNLL1, BRD4, DUSP3, GLRX3, CPNE1, PHF14, TAF3, FUS, FSCN1, SRRT, RBMX, VDAC3, PSMA7, RIOK2, NOP16, RBM34, HNRNPD, EIF3F, CPNE3, KIFC1, ABT1, NXF1, DPF2, NIP7, SIN3A, SMC2, AATF, TPM4, RRP1, ILF2, CHD1, CENPV, TFAM, IMP4, MLLT1, SEC22B, ZC3HAV1, ILF3, LASP1, CLIC4, SNRPD3, EEF1G, CSNK2B, DHX37, EIF4A2, VDAC2, LENG8, TSLIG3B, ZNF207, CCNH, ARPC4, RFC1, CCT6A, LRRFIP1, DENR, LMNA, EIF4G1, PHRF1, LMNB2, SUMO2, PRPF4, UTP11, HSPA4, SCAF11, ANXA7, DHX33, RPS20, DNAJB1, FARSB, HSPA5, PNKP, CRKL, EIF4G2, C11orf98, PSPC1, PFDN2, DKC1, SART3, RBM8A, FUBP3, LYAR, FAU, RIOX2, RPS9, CENPB, XPA, PAFAH1B1, VCP, RPL21, DARS1, CEBPB, U2SURP, DDX27, HNRNPUL2, RBMX2, ZGPAT, PRMT1, NOL11, USP7, WDR3, MYH9, QTRT1, AKR1B1, RPA1, DDX56, NPM3, SDAD1, SP110, UBE2I, TNPO3, POGZ, DHX34, IGF2BP2, RNF220, CDK9, PDCD6IP, RPL24, BCCIP, PKM, GTF2I, TXNL1, ZNF592, RPL4, ACTN1, SRSF5, ZRANB2, CNN2, SRSF2, RRS1, ZCCHC10, SUDS3, ARHGEF40, HNRNPR, BUD13, RPS27L, ALYREF, FCF1, GPALPP1, PES1, BZW2, CETN2, RBM4, PRDX1, PNO1, SFPQ, FTSJ3, SPATS2, TOMM34, EBNA1BP2, PA2G4, HSPA8, SUB1, PIN1, GTPBP4, FMR1, FLNC, MFAP1, HNRNPLL, RBM19, GIGYF2, ACAT2, COPE, TMA16, DDB1, POLR2A, DDX42, GNL1, ZNF148, PSMA4, LPP, ANXA3, ARGLU1, IPO7, EIF3A, PHAX, RSBN1L, RANBP1, PWP1, RAD50, ZNF638, SRPK1, SPATS2L, NKRF, THRAP3, LIG3, PRKRA, CDC37, GEMIN5, RBM45, KHSRP, NAMPT, MACROH2A2, SRSF11, TRMT1, WTAP, EIF3D, NAA15, MDC1, RPS13, HP1BP3, CCDC71L, ATAD2, GNL3, DDB2, NPLOC4, MAP7D1, PEF1, ACLY, RPP40, CWF19L1, ZNF668, DCAF13, PEBP1, ZMIZ1, KDM2A, NSUN2, RPS21, DCAF7, ZC3H4, NSA2, PRP4K, USP48, SNRPC, CELF1, MTA2, MIF, TARS1, UBE2E1, PDCD6, APOBEC3C, DDX20, DOCK4, SRRM2, RPS3, CWC22, POLD1, GNB2, ACTL6A, SCAF1, PSMC3, MKI67, MPG, CTNNA1, MACROH2A1, NFXL1, WIZ, RBM12, PPIA, FARSA, NRDE2, BANF1, HEXIM1, HNRNPH1, CFL2, PPME1, RING1, STXBP2, PDLIM7, EXOSC2, NOLC1, POLR1C, URB2, EIF3K, POP1, AFAP1, JUNB, SMARCC1, HEATR1, AP3D1, PPIB, APEX1, PRPF31, SSR3, DUS3L, RRBP1, BAZ1B, NCBP2, NOP56, EIF3H, PSMA6, GAR1, SMARCB1, GNG12, GSTP1, EEF1B2, SRPRA, PRPF38B, LDHB, MECP2, NUDC, HNRNPH2, NOC4L, CCDC6, MAGED2, DDX24, RBMXL1, METTL16, STAT1, RRP15, SRP19, ARPC3, RCC2, AIP, RAN, PNN, TAF2, HMGA1, SNRPE, DYNC1H1, CCDC86, EIF4A3, ABCF2, RACK1, RPS12, SSRP1, YWHAQ, KPNA2, GYS1, BMS1, PPP1CC, DNMT1, NOP53, WDR46, TP53RK, NUP153, SRSF1, RALY, GRWD1, KTN1, RPLP2, SNRNP200, RRP7A, RPL27, GLYR1, VRK1, UBA1, PURB, NOP9, TGM2
Column: 42003_2023_4561_MOESM7_ESM.xlsx-Sayfa1-Gene_names
Caption: Our results showed that protein partners significantly enriched (logFC > 1, adjusted p-value < 0.0**5**)  Supplementary Data 5

Paper: PMC9941102 (part 2 of 3)
